Paper: PMC8975873
Gene lists read by software from the paper's tables and supplementary files (Rummagene). Names were converted to human gene symbols, whatever the organism studied; row order is not kept.

Column: 41598_2022_Article_9509.nxml--Gene_symbols
Caption: GK, SI, APN and housekeeping gene YWAHZ were specifically designed or based on published literature8,9,16,**3**  Primers used for real-time PCR analysis of chicken embryonic tissues (Gallus species)EAATPepT1LAT1CAT1gLAT2GYS2G6PC2GKPEPCK-CPEPCK-MSGLT1SLC2A2SLC2A5FBP1SIAPNFASNFADS1SCDYWAHZ
Genes (14): ANPEP FADS1 FASN FBP1 G6PC2 GK GYS2 PCK1 PCK2 SCD SI SLC2A2 SLC2A5 SLC5A1
